Paper: PMC7853240
Source: Rummagene, which extracts columns of genes from supplementary tables. Genes are given as human symbols even where the study used another organism, and not in the table's order.

Column: v1.xml-Table_3-Aggregated_signature_genes_found_in_pathway
Genes (6): CALCR, FGF21, CDX2, IL17A, SFTPC, LEFTY2
